Gene lists read by software from the paper's tables and supplementary files (Rummagene). Names were converted to human gene symbols, whatever the organism studied; row order is not kept.

Genes (5): SLC10A4, F3, PROZ, C3, C4A
Column: fnins-15-599919.nxml--Unnamed_0
Caption: after 12 h of low sleep pressure [F(1,25) = 5.118, p < 0.05, see **Table 5**]  Grand-average peak latency of the P1, N1, and P2 components in the NoGo task across multiple electrode sites in the pre-test and post-testF3FZF4C3CZC4P3PZP4

Paper: PMC8024631
